Paper: PMC6054900
Gene lists read by software from the paper's tables and supplementary files (Rummagene). Names were converted to human gene symbols, whatever the organism studied; row order is not kept.

Column: v1.xml-Table_1-Candidate_Biomarker
Genes (7): AFP, ARG1, CDH5, FABP1, LECT2, PON1, SPP1
